Source: Rummagene, which extracts columns of genes from supplementary tables. Genes are given as human symbols even where the study used another organism, and not in the table's order.

Genes (153): ABCC9, ACYP1, ADH1B, ADRB1, AKT1, AKT2, AKT3, ALDH1A3, ALDH3A2, ALDH7A1, ALDH9A1, AMY2A, AQP1, ARNT2, ARPC1B, ARSB, ASNS, ATP1B3, ATP5PO, ATP6V0A2, ATP6V0A4, AXIN2, BAX, BRAF, CANT1, CD19, CD40, CD72, CDC14A, CERK, CHPT1, CHST12, CLTCL1, CREBBP, CSNK1D, CTBP2, CTSK, CXCR4, CYP17A1, CYP1A2, CYP26C1, DLD, EMD, FECH, FLT1, FLT4, FMO1, FPGT, GALNT18, GK, GNA11, GOT2, GRIN2A, GSTA5, GSTM4, GTF2H2, H3-4, HADHA, HAO1, HLA-DQA1, HLA-F, HS6ST3, HSD17B12, HSPA1L, HSPA5, ICOS, IFNA10, IFNA17, IFNA21, IKBKB, IL1R2, ITGA4, ITGA7, ITGB1, IVD, KARS1, KRAS, LCMT1, LEF1, MAP2K1, MAP2K2, MAP3K7, MAPK10, MAPK11, MAPK12, MAPK13, MAPK9, MASP1, MCM3, MGAT4A, MT-CO1, MTMR2, MYH15, NDUFA1, NFAT5, NFKB1, NMNAT2, NRAS, NSF, OR2AK2, P2RX3, PAPOLA, PAX4, PCCA, PIGB, PIK3R3, PIP5K1B, PLA2G2E, PLA2G2F, PLA2G4A, PLA2G4B, PLXNB1, PNLIPRP1, POLD1, POLL, POLR2B, POLR2L, PRKAG3, PRPS1, PSMB9, PTGS2, PTH2R, RAD23A, RAET1E, RB1, RBL2, RPS15A, RPS6KA5, RPS6KB1, RXRG, SCIN, SHC4, SMO, SPCS3, SPIRE1, SSBP1, ST3GAL4, STAT5B, SYNJ2, TAS1R3, TAT, TNFRSF17, TP53AIP1, TPR, TUBB4B, U2AF2, UBE2K, UGP2, UGT1A4, UGT2B7, UROC1, VAMP8, WNT10B
Column: bt-30-1-98-supple2.xlsx-KEGG_pathways-ADH1A

Genes (149): ABCG2, ACSM3, ACTN4, ADH1C, ADRB1, AGXT, AHCYL1, AK1, AKT1, AKT2, AKT3, ALDH3A2, ALDH7A1, ALDH9A1, ALG10B, AP4B1, ARPC3, ATP12A, ATP1A4, ATP1B4, ATP6V0D1, AXIN1, B3GAT3, B4GALT4, B4GALT7, BCKDHB, BRAF, BTRC, C7, C9, CA13, CACNA1D, CASP3, CBS, CCL25, COX8C, CXCL14, CYP11B2, CYP1B1, CYP2C19, CYP3A7, DCTN5, DDX6, DERA, DTX2, DUSP16, FAU, FGFR1, FMO2, FZD9, GALNT12, GAMT, GGCT, GK2, GNA11, GNA13, GRIN2B, HACD2, HEXB, HK2, HLA-DQA2, HLA-E, HMOX1, HSD11B2, HSD17B4, HSPA1B, IFNA13, IFNA21, IFNA6, IKBKB, IL12B, IL7R, ISYNA1, ITGA3, ITGA4, ITGA5, JAK1, LAP3, MAP3K1, MAPK10, MAPK11, MAPK13, MAPK3, MBOAT1, MCM6, MDH1, MDM2, MGST2, MLST8, MT-CO2, MYL12A, NFKB1, NFKBIB, NME4, NOS1, NRAS, NT5E, OR4N5, PAK6, PCNA, PDX1, PGM1, PIGX, PIP4K2B, PLA2G10, PLA2G2A, PLA2G2C, PLA2G5, PLA2G7, PNLIP, POLD1, POLD2, POLR3A, PRNP, PSMD2, PTH1R, PTK2, PYGB, RAB23, RAC2, RAG2, RBM17, ROCK1, RPA4, RXRA, SEC61A1, SEMA3G, SIGLEC1, SKP1, SMAD4, SMPD2, SMS, SNCAIP, SOS1, STAM, STAT5A, TAF7, TAS2R1, TGFA, TNFSF11, TRMT11, TUBB3, UBE2D4, UGT1A1, UGT2B11, UGT2B4, ULBP3, WARS2, YKT6
Column: bt-30-1-98-supple2.xlsx-KEGG_pathways-ALDOC

Genes (149): A2M, ABCC4, ACAD8, ACTG1, ADH4, AGMAT, AHCYL2, AKR1B1, AKT1, AKT2, AKT3, ALDH3A2, ALDH3B1, AOC1, AP3B1, APAF1, APOA5, ASMT, ATP1B1, AVP, AXIN2, B3GAT2, BAX, BID, BRAF, C9, CACNA1E, CADM1, CASP6, CD79A, CHP2, CRAT, CSNK1A1, CTBP1, CTH, CYP11B1, CYP2C8, DCP1A, DGAT1, DLAT, EDNRB, EMD, ENPP7, ERBB2, EXO1, FCGR3A, G6PD, GAD2, GALNT2, GLUL, GRB2, GSTM3, GTF2H1, HEXA, HK3, HLA-A, HLA-DPB1, HLA-DQB1, HMOX2, HSD11B1, HSPA2, IAPP, IFNA14, IFNA6, IFNA7, IL12A, IL23A, INPP5J, IQGAP1, ITGA11, ITGA2B, ITGB1, ITPR3, KCNB1, KCNQ1, KMT5B, LDHAL6B, MAML1, MAP2K1, MAP2K2, MAPK11, MAPK13, MCM5, MDM2, MGST1, MGST3, MME, MMP9, MSH6, MT-ATP6, MT-CO1, MTAP, MUS81, NADK, NFKBIA, NFKBIB, NME1, NME1-NME2, NRAS, OR2L3, PFN1, PIGA, PIWIL4, PLA2G2D, PLA2G2F, PLA2G6, POLD2, POLR3G, PRKCG, PRKX, PRPF38B, PRSS3, PSMD3, PSPH, PTGS2, PYGB, PYGM, RAC3, RAG1, RAPGEF1, RB1, RBL1, RELN, RPA4, RPSA, RXRA, SCIN, SLC9A3, SNAP23, SPP1, SRP72, ST3GAL3, STT3B, TACR1, TARS3, TCF7, TGFB2, THY1, TNFRSF17, TNFRSF1B, TP53I3, TPM2, TPO, UBOX5, UGT1A1, UGT2A3, UGT2B17, VAV1, WNT4
Column: bt-30-1-98-supple2.xlsx-KEGG_pathways-ALDH7A1

Genes (145): ABCC5, ACACB, ACSM4, ADCY4, ADH4, ADIPOR1, AGXT, AK2, AKT1, AKT2, AKT3, ALDH7A1, ARF1, ARPC2, B3GALT2, B4GALT2, BET1L, C1QB, C8G, CACNA1B, CALML5, CCL14, CD3D, CR1, CREB3L2, CSF2, CSNK1G2, CTBP2, CTF1, CTH, CTNNA1, CYP2B6, CYP2C9, DDB1, DEGS1, DSC2, ECHS1, ERBB3, ERBIN, EXTL1, FMO3, GALNT3, GLYCTK, GOT1, GPLD1, GRIN2C, GSTM2, GUCY1A2, HK1, HK2, HLA-DMB, HLA-DQA1, HLA-G, HSD17B6, IFNA16, IFNA7, IKBKB, IKBKE, IL11RA, IL1A, IL2, INPP5K, ITGA11, ITGA3, ITGA7, KIR2DS5, KLHL9, KRAS, LAMP3, LARS1, MAN1A2, MAP2K1, MAP2K2, MAPK1, MAPK13, MAT2B, ME2, MGST3, MT-ATP8, MT-CO2, MT-CO3, NEFM, NFKBIA, NFKBIE, NHERF2, NIT2, NME2, NNMT, NODAL, NOS2, NR5A2, NRAS, NTRK1, OGDHL, OR4K17, PAOX, PDGFRB, PFN2, PGF, PGM1, PIKFYVE, PLA2G12B, PLA2G2A, PLA2G2E, PLA2G4A, PLCD3, PLPP1, PMAIP1, POLA2, POLE, POLR3B, PRF1, PRG2, PRSS2, PSMC6, PYGM, RASGRP3, RB1, RPS16, RPS6KB1, RPS6KB2, RXRB, SEMA3F, SKP1, SMAD3, SRP68, STAT5B, STAT6, SUCLG1, SUV39H1, TACR2, TAF6L, TAS2R16, TGFB1, THOC1, TOP3A, UCP1, UGT1A3, UGT1A4, UGT2B11, VAV2, WASF3, WNT10A, WNT9B, ZCCHC7
Column: bt-30-1-98-supple2.xlsx-KEGG_pathways-LDHAL6B

Genes (138): ABCA12, ACOX2, ACTG1, ADCY3, ADH5, AK4, AKT1, AKT2, AKT3, ALDH3B2, ALDH9A1, ALDOA, ALG10, ASH1L, ATP5PD, ATP6V0A4, ATP6V1F, AXIN2, B3GALT1, BRAF, C1QA, CCL15, CD19, CD3E, CD81, CDK4, CLDN20, CLTCL1, COX5B, COX7B, CSNK1E, CTBP2, DLD, DSG2, ENO1, EXOC3, EXTL2, F12, FBXW11, FCGR2A, FCGR2B, FGFR2, FLT1, FTCD, GAA, GADD45A, GALNT17, GOT1, GRB2, GRIA2, GSTA3, GSTM5, GTF2F2, HK1, HLA-DMA, HLA-DPA1, HLA-G, HMGCS2, HSD17B7, IFNA8, IKBKB, INPP5K, ITGA5, ITGB2, LAMC2, LDHA, LPL, MAP2K2, MAP3K7, MAPK13, MAPK3, MAT2A, MCM7, MLYCD, MYC, MYLK, NCOR2, NEIL3, NFKB1, NFKB2, NME3, NPY5R, NRAS, NUCLEOLIN, OR2L8, PAK6, PC, PDPK1, PDX1, PIDD1, PIGC, PIK3R5, PIKFYVE, PKLR, PLA2G10, PLA2G12A, PLA2G2A, PLPP2, PLRG1, POLE2, POLR2A, POLR3C, PPOX, PRKAG2, PRKX, PSMD1, PTGS1, PTGS2, PYCR1, PYGL, RAB11B, RAC3, RAD54B, RNASE3, RPL27, RXRG, SARDH, SGPP1, SKP2, SMAD1, SMAD3, SPHK1, STX18, SYNJ1, TAS2R4, TKTL1, TPM1, TSC1, TUBB2A, UBE2G2, UBR5, UGT1A10, UGT2A3, UGT2B15, UGT2B17, VARS1, VPS37D, WNT9A
Column: bt-30-1-98-supple2.xlsx-KEGG_pathways-PKLR

Genes (140): ABCG1, ABL1, ACTN1, ADCY2, ADCY3, ADH5, AKT1, AKT2, AKT3, ALDH1B1, ALDH3A2, ALDH4A1, ALDH9A1, ALDOC, ALG11, AMDHD1, AMT, ARNT, ARRB2, ASS1, ATP1A1, ATP6V0A4, ATP6V0E2, BMP8A, C8B, CACNA1C, CALML5, CASP3, CASP5, CCDC12, CCKAR, CCL14, CCL28, CNOT4, COL5A1, COP1, COX8C, CR2, CTBP1, CTNNA1, CTNNBIP1, CTSL, CYP2A13, CYP2C19, DMD, EHHADH, ERCC1, EXTL3, F13A1, FCGR3A, FGFR1, FTH1, GALNT1, GNAI1, GOSR1, GRIN2D, GSTA1, GSTM1, GTF2F1, HK3, HLA-DPB1, HLA-DQA2, IFNA10, IKBKB, IKBKE, IL12B, IL1A, IL24, IL4, IMPA1, IQGAP3, ITGA2B, ITPR3, KIR3DL1, KMO, LAMC1, LDHA, LPCAT3, MAP2K2, MAP3K7, MAPK14, MAPK3, MDH2, MDM2, MS4A1, MT-CO1, MTR, MYC, MYL12A, NCR1, NDUFA2, NEU4, NFKB1, NFKBIA, NFKBIE, PARS2, PDPK1, PECAM1, PEX11G, PFKP, PIP5K1A, PLA2G2C, PLA2G4A, PLA2G4B, PLA2G5, PLCD4, PLTP, POLA2, POLD1, POLR3C, POLR3F, PRSS1, PSMC4, PYGL, RAC3, RFXANK, ROBO3, RPS17, SCNN1G, SDHA, SEM1, SETD1B, SLC1A2, SMAD3, SMAD4, SOS1, ST8SIA1, STAG1, STX4, TCF7, TDG, TGFA, TPM3, UBE2G1, UBE3A, UGT1A1, UGT1A8, UGT2A3, UGT2B11, ULK2
Column: bt-30-1-98-supple2.xlsx-KEGG_pathways-LDHAL6A

Genes (133): ABCB4, ABCB9, ABL2, ACACA, ACOX3, ADCY1, ADCY3, ADIPOQ, AIRE, AKT1, AKT2, ALDH18A1, ALDH3A2, ALDOB, ALG8, APEX2, ASPA, BEX3, BRAF, C1QC, CAB39, CACNA2D3, CAD, CANT1, CASP3, CBS, CCKBR, CD22, CDH1, CGA, CHDH, CHP2, CNOT7, COL4A6, COX7A1, CUL2, CYP2C8, DAAM2, DGKQ, DLAT, DMD, DNALI1, DOT1L, DVL3, F11, FCGR2B, FGF14, FLT3, GALT, GLA, GNAI2, GNB3, GPI, GSK3B, GSTA2, GTF2E2, HCST, HEMK1, HLA-DPB1, HLA-DQA1, HLA-DRB4, HMGCS1, IFNA13, IFNA17, IKBKB, IL12A, IL5, IMPA2, IRS2, ITGA7, ITPKA, ITPR3, JAK1, JAM2, KIR3DL2, KRAS, LAMB2, MAGOHB, MAP2K3, MAPK1, MAPK13, MAPK3, MARS2, MYC, MYL6, NCK1, NDUFA3, NEFH, OR11G2, PAFAH1B2, PCCB, PDPK1, PERP, PIK3R5, PLA2G2A, PLA2G2F, PLK1, POLD1, POLD2, POLR2D, POLR3G, PRKACA, PSENEN, PSMB3, RB1, RPL26, RPS6KA2, RPS6KB2, SEC61G, SMAD2, SMAD4, SNAP25, SOS1, SPRED1, ST3GAL2, STAT5A, SUCLA2, SUCLG1, TCF7, TCF7L2, TFRC, TNFRSF1A, TOP3B, TUBA3D, UBE2R2, UGT1A3, UGT1A4, UGT1A7, UGT2A3, UGT2B10, UGT2B11, VPS28, WNT9B
Column: bt-30-1-98-supple2.xlsx-KEGG_pathways-ENO1

Genes (131): ACACB, ACER1, ACSL5, ACTG1, ADCY2, ADH1A, AKT2, ALDH2, ALDH5A1, ALDH7A1, ALG2, ALOX12, AMACR, AMPD1, AP1B1, ATP1A3, ATP6V0A2, ATP6V1H, C8A, CACNA1C, CACNA1D, CACNA2D3, CALML5, CARS1, CASP3, CBS, CCL15, CD22, CD79A, CD79B, CFL2, CFTR, CHMP2B, COP1, COX7A2, CSNK2A1, CTLA4, CYP2C9, CYP3A7, ETNK2, FGF17, GAD1, GADD45G, GNE, GRB2, GRIA1, GSR, HIBCH, HLA-DQB1, HLA-DRB5, HLA-G, HSPA1A, HSPA8, IFNA14, IKBKB, IL10, ITGA11, ITGA5, ITGB7, ITPA, ITPKB, JAG2, JAK2, LAMB3, LCMT1, LIG3, LRP1, MAP2K1, MAPK1, MAPK12, MAPK3, MAT1A, MDH1, MDM2, MTMR7, NCK1, NCR2, NDUFA1, NFAT5, NFATC4, NOD2, NPY1R, NSD2, NTSR1, OR11L1, PIAS2, PIGR, PIK3R5, PIP5K1A, PLA2G12B, PLA2G2D, PLA2G4A, PLA2G4E, PLA2G5, POLD2, POLR2C, POLR2L, POLR3B, POLR3F, PRKACB, PRKX, PSMC5, PTK2, RAC1, RBX1, RNASEH2A, RPL24, RPS6KA3, RXRA, SAT1, SHH, SMAD4, SSBP1, ST3GAL1, SUCLA2, TAF4B, TBL1XR1, TCF7L2, TENT4A, TKFC, TLR5, TNFRSF1A, UGT1A1, UGT1A4, UGT2B15, UGT2B7, USE1, VDAC1, VEGFD, WARS2, WNT7A
Column: bt-30-1-98-supple2.xlsx-KEGG_pathways-PKM

Genes (133): ABCB1, ADCY2, ADCY3, ADH1A, AHCYL2, AKT3, ALDH5A1, ALDH7A1, AMPD3, ASS1, ATP1A2, ATP6V0D1, B4GALT5, BTRC, CAB39L, CACNA1D, CAMK2A, CFL1, CLDN18, COX4I1, COX8C, CSF2, CTH, CTSK, CYP2C9, CYP3A7, DGKB, DLD, DNM2, DPAGT1, DVL2, EHHADH, EI24, EIF4G2, EMD, EXOSC8, F13B, FGF16, FLT3LG, FMO5, FYN, GFUS, GNG3, GOT2, GSS, GSTA4, GZMB, HDC, HLA-DQA1, HLA-DRB1, HLA-DRB3, IARS1, IFNA21, IL2, ILK, INSR, IRS2, ITGAV, ITGB1, ITPK1, JAK3, KIR3DL1, KIT, LAMC1, LEPR, LPCAT2, LSM7, MAP2K1, MAP2K5, MAP2K6, MAP2K7, MAP3K7, MAPK13, MAPK14, MAPK3, MMP7, MMUT, MT-CO3, MVB12A, MYC, NAGK, NAGS, NFATC4, NFKB1, NPY2R, NUDT2, OR5P2, PDE3B, PDGFRB, PEX5, PIK3R5, PIP5K1B, PLA2G12B, PLA2G1B, PLA2G4A, PLK1, PLPP1, POLE, POLR1H, POLR3F, PRF1, PRKACG, PRKX, PSMD14, RASSF1, RB1, RELA, RFXANK, RPL29, SELL, SEMA6D, SLC8A1, SMURF2, STAG2, STAT5B, STX5, SUCLG2, SV2C, TAF6, TCF7L2, TIRAP, TNFRSF13B, TRIM37, UGT1A1, UGT1A3, UGT1A6, ULK2, UROD, VAV2, VDAC2, WNT1, WNT9A, YWHAQ
Column: bt-30-1-98-supple2.xlsx-KEGG_pathways-PFKP

Genes (125): ABCC1, ABCC8, ABL1, ADCY1, ADCY2, AKR1B1, AKT3, AMPD2, APOC3, APOE, ASAH1, ASNS, ATP6V1E2, BDH2, C1GALT1C1, C6, C7, C8A, CACNA1C, CAMK2B, CASP1, CD40LG, CDIPT, CER1, CFL2, CHERP, CHIT1, CHP2, COL2A1, COX5B, COX6C, CPEB1, CREB1, CTH, CYP2C19, DAO, DGKG, EHHADH, ETS1, FAS, FBXW8, FLNC, FLT3, FLT4, GPX7, GRIA2, GSK3B, GSTA4, GTF2E1, HLA-DQA2, HLA-DRA, HLA-G, HMGCS2, HRAS, IDH3G, IFNA16, IFNA6, IL13RA2, INPP5J, ITGA11, ITGB2, JAK3, KDR, KRAS, LAMA4, LAMC2, LCMT2, LLGL1, LPAR1, MAP2K1, MAPK14, MAPK3, MLYCD, MYL2, NFATC3, NFKB1, NFKBIA, NTHL1, NUMBL, OGDHL, OR5P3, PC, PHKB, PIK3CA, PIK3R5, PIP5K1B, PIPOX, PLA2G5, PLD1, PRF1, PRIM1, PSMB2, PTGS2, RAC1, RFC1, RFT1, RHOD, RPL28, RPS6, RRM1, RXFP1, SCNN1B, SESN2, SHC4, SLC11A2, SLC8A1, SMURF1, STX4, SUCLG2, TARS2, TCF7L2, TGFB3, TLR5, TNFRSF1B, TP53, UGT1A1, UGT1A10, UGT1A3, UGT1A5, UGT2B4, UQCRQ, VCAM1, VDAC3, WASF3, WNT7B
Column: bt-30-1-98-supple2.xlsx-KEGG_pathways-BPGM

Genes (128): ABCD2, ACACA, ACO2, ACOT8, ACOX2, ADCY1, ADCY4, AKR1A1, AKT1, AMD1, ATG4C, ATM, ATP6V1H, C5, C7, C8G, CACNA1C, CAMK2D, CARD18, CASP1, CD4, CDS1, CFL1, COL3A1, COX15, COX4I1, CPT1B, CR1, CTNNA1, CYP26B1, CYP2A6, CYP2C19, DAO, DMD, DOCK2, DPM3, E2F3, EGFR, EGLN2, EHHADH, EIF4G1, EP300, FASLG, FLNA, GCDH, GLO1, GNAS, GNPTAB, GPX6, GRIA1, GSTM4, HIF1A, HLA-DPA1, HLA-DQA2, HSPA9, IFNA17, IFNA7, IGLL1, IL22, INPP4B, ITGAV, ITGB1, ITGB3, ITPR3, KIR3DL2, KRAS, LAMA5, LLGL2, LSM8, MAML2, MAP3K7, MAPK1, MAPK12, MAPK3, MAT2A, MCHR1, MCM4, MT-ATP6, MT-CO3, MUC2, MYLK, NFKBIB, NME4, NOS1, NRAS, NRG2, OR6C1, OXCT2, PAK6, PHKA2, PIAS1, PIK3CB, PLA2G12A, PLA2G12B, PLA2G4B, PLA2G4E, PLPP2, PPAT, PRIM2, PSME1, RAB11FIP1, RAC1, RBX1, RFC3, RPL27A, RRM2, SCNN1A, SEPSECS, SETD1A, SHC3, SMAD2, SOCS4, SORD, SOS1, STX19, TAF5, TCF7, TNNI3, TPO, TRMT11, TUBB2B, UAP1, UBE2E3, UBE2J2, UGT1A3, UGT1A8, WNT7A, WNT8A
Column: bt-30-1-98-supple2.xlsx-KEGG_pathways-PCK2

Genes (125): ABCB6, ACAA1, ACAP1, ACOX3, ACSM2A, ACSS3, AKT1, AKT2, AKT3, ALDH7A1, ANAPC7, ASPA, ATG4D, ATP5F1D, ATR, BDKRB1, BMP8A, C8B, CACNA1F, CACNA2D3, CAMK2G, CASP3, CD27, CD40, CHP2, CIITA, COL4A1, CREB1, CREB3L3, CSNK2A2, CYP2A7, CYP2C19, CYP2C8, DDOST, DGKA, DHRS9, DYNC2H1, EGLN3, ELANE, ENDOG, FEN1, FGF10, FGFR3, FLT3, FLT3LG, GCDH, GCLC, GMPPA, GOT1, GRIA3, GSK3B, GSTM4, GTF2I, GUCY2D, GZMB, HLA-DQB1, HMBS, HMGCS1, HSPA5, IFNA8, IL10, IL12A, IL13RA1, IL6, INPP5K, ITGB2, JAK2, KAT2B, KCNMB3, KDELR1, KRAS, LAMB1, LDHAL6B, LEP, LPAR4, LSM1, MAOB, MAP2K1, MAPK1, MAPK3, MPST, MT-ATP8, MTFMT, MYC, NFATC4, NFKBIA, NME5, OR6C75, ORC6, PHKA1, PIK3CA, PIK3CD, PIP5K1C, PLA2G4B, PLCE1, PLD2, PLXNA3, PQBP1, PSMC3, PTPRB, RELA, RENBP, RFC2, RPS6KA1, RPS6KA2, SELP, SHC3, SLC8A3, SMPD1, STAG3, STAT5A, TAS2R43, TNFAIP3, TRAF6, TUBA1B, TUBAL3, UBA52, UGT1A10, UGT1A7, UQCRQ, VANGL2, VCL, VTI1B, WNT7B, WNT8B
Column: bt-30-1-98-supple2.xlsx-KEGG_pathways-PCK1

Genes (122): ABCB7, ABL2, ACACB, ACOX3, ACSM5, ACTG1, ADCY3, AGRN, AICDA, ALDH6A1, ANAPC5, AOC1, ARRB2, ATP5F1D, B4GALT6, BECN2, BET1, C8G, CACNA1D, CACNA1G, CCL18, CCND1, CD247, CD59, CD74, CDKN2A, CHIA, CHP2, CLDN17, CNOT6L, CNTF, COX6B1, CP, CPE, CTLA4, CTNNB1, CTSH, CYP27A1, CYP2C8, DLL4, DPYS, DRD1, DYNC1H1, E2F2, FCGR3B, FGF11, FGFR1, FLNB, FLOT2, FLT3LG, GDF5, GRB2, GRIA2, GSTK1, GSTM3, GTF2H4, H4C16, HIP1, IFNA10, IL1A, IL4, IRF3, ITGB3, JAM2, KMT5C, KRAS, LAMB2, LCK, LDHA, LDHAL6A, LHPP, LIG1, MAOA, MAPK1, MAPK14, MAPK3, MCM2, MGAT4B, MYL5, NCK1, NEFL, NFKB1, NGF, NME1, NRAS, OR10AG1, PAK6, PCCA, PFKP, PGR, PIK3R5, PLA2G1B, PLA2G2F, PLA2G4E, PLCD3, PLPP3, POLD4, PRKACA, PSMB5, PTDSS2, RAC1, RBMX, RPL30, RPS6KA3, SESN3, SLC27A2, SPN, SUGT1, SYNJ1, TARS1, TAS2R40, TRAF6, TYRP1, UGT1A10, UGT1A6, UGT1A8, VAV1, WNT2, WNT2B, WNT5B, WNT8A, XPC
Column: bt-30-1-98-supple2.xlsx-KEGG_pathways-ALDH1B1

Genes (122): ABCA8, ABL1, ACACB, ACSL1, AKT2, AKT3, ALDH7A1, ALG6, ANAPC2, AP1G1, AP2A2, ASAP2, ATG3, ATIC, ATP5PD, ATP6V0D2, C4B, C8B, CACNA1D, CACNA2D2, CALML5, CAMK2A, CBR1, CCL17, CHEK2, CLDN17, COL4A2, CPS1, CR2, CTNNA2, CYP2B6, DARS1, DCTN4, DGAT1, DNMT3L, DRD2, DTYMK, EDNRA, EGF, EXOSC6, FEN1, FGF12, GMPPB, GNAI1, GNAQ, GPX5, GRB2, GRIA1, GRK7, GSTM3, HLA-DPB1, HLA-DQB1, HLA-DRB4, HSPA4, IKBKG, IL5, INMT, IRS1, ITGB1, KRAS, L2HGDH, LAMB3, LIPC, LSM4, MAD1L1, MAP2K7, MAPK12, MAPK3, MAPK8, MUTYH, MYC, NFATC4, NFKB1, NFKBIA, NPL, NRAS, OLR1, OR6C76, OTUD5, PGM2L1, PIK3CB, PIK3R5, PIP5K1C, PLA2G2F, PLCD4, PRF1, PRKX, PRLR, PSENEN, PSME2, PTPRC, RAC1, RAET1L, RASGRP3, RPL36, RUNX1, SERPINA5, SETD7, SHC3, SKP1, SLC25A17, SLC8A1, SPTLC2, TAS2R41, TAT, TBPL1, TCF7L2, TNFRSF1A, TRAF3, TUBA3C, TYMP, UBE2L3, UBE2QL1, UGT1A7, UGT2A3, ULK3, VTI1A, WNT11, WNT3, WNT8B, XPA, YWHAB
Column: bt-30-1-98-supple2.xlsx-KEGG_pathways-ALDH2

Genes (120): ABCA4, ACAA1, ACACA, AGL, ALDH7A1, ANAPC4, APAF1, APPL1, ARRB2, ATP6V0E1, BDKRB2, BDNF, C4A, CACNA1C, CACNA1S, CAMK2A, CAMK2B, CAPN2, CCL20, CD14, CDKN1A, CHP2, CHRD, CNTFR, COL4A4, COX7A2L, CPT2, CTPS1, CTSG, CYP2B6, DAXX, DCLRE1C, DGKI, DLL3, DNM3, DPYD, DRD3, DYNC1I2, EGF, EIF4A3, EIF4E1B, FAS, FCGR2A, FGF13, FGG, GABARAP, GAD2, GRK7, GSTM2, GTF2H2, GTF2H3, HARS2, HIBADH, HLA-DQA1, HLA-DRB5, HLA-E, IFNA13, IFNA21, IL10, ITPKA, LAMC1, LIG1, LSM7, MAN2A2, MAPK1, MAPK3, MAPK8, MCM3, MIF, MPV17, MT-ATP6, MYL2, NDUFA2, NFAT5, NFATC3, NFKBIB, NME2, NRAS, NTNG1, OR6C70, P2RX7, P4HA3, PARD6B, PARP1, PCYT2, PIAS1, PIK3C3, PIK3CD, PIK3R5, PLA2G4B, PRKACB, PRKX, PSMB4, PSTPIP1, RASSF5, RPS20, SELPLG, SGCD, SGK1, SHC3, SHC4, SLC8A1, SMAD2, SOS1, SPTLC1, TAS2R39, TDO2, TOLLIP, TRAF6, TREX1, TSNARE1, TUBB8, TXNDC12, UGP2, UGT1A4, UGT1A6, UGT1A8, WNT10B, WNT2, WNT2B
Column: bt-30-1-98-supple2.xlsx-KEGG_pathways-ALDH3A1

Genes (114): ABCC8, ACAA1, AKT3, ALDH1B1, AP2B1, ARRB1, ATP1B4, ATP5MC3, ATP6V1C2, BUB1, CAMK2D, CBR3, CCL17, CCL19, CD55, CDKN2A, CDS1, CHP2, COX5B, CPT2, CR1, CSK, CTNNB1, CTSE, CTSL, CXCL11, DAPK3, DCTN1, DGUOK, DKK2, DRD1, DRD4, DVL1, EARS2, EGF, EGFR, FASLG, FHIT, GALK2, GNAI2, GPX1, GRB2, GSK3B, GSTM2, GTF2H1, H4C15, HAAO, HLA-DQA2, HLA-DRB1, HLA-DRB3, HLA-DRB4, IFNA14, IKBKG, IL10, IL1A, ITGB2, ITGB3, ITGB4, JAK1, LAMA4, LAMB4, LCLAT1, LSM8, MAD2L1, MAGI1, MAN1A1, MAP2K6, MAPK1, MAPK14, MAPK3, MCM6, NAA80, NDUFA3, NFKB1, NFKBIA, NGFR, NSD3, OR5J2, PAK1, PIK3C2B, PIK3R5, PIPOX, PKLR, PLA2G2F, POLA1, POLR1C, PPP1R1A, PRKACG, PRKCZ, PRL, PSTK, RELA, RPS19, RPS6KB1, SEM1, SEMA6A, SF3A3, SMPD3, SMURF1, SOCS1, SSBP1, STK11, STX8, TAS2R14, TCF7L2, TGFB2, TNNI3, TUBA8, UGT1A5, UGT1A7, UGT2A3, UMPS, WNT3, WNT5A
Column: bt-30-1-98-supple2.xlsx-KEGG_pathways-AKR1A1

Genes (118): ABCC10, ACTB, AGPAT3, AKR1B1, AKT1, AP2B1, ARAF, ARRB1, ATP5MC2, ATP6V1C2, C6, CACNA1F, CAMK2B, CAMK2G, CCL21, CDH2, CDK7, CHP2, CIRSR, CNOT9, CPT1B, CREB5, CRK, CSNK2A1, CTNND1, CYP2U1, DAPK2, DCTN4, DDX46, DRD1, DRD5, DUSP1, DYNC1I1, EHMT1, EIF4E2, ENTPD8, FAR1, FGF19, FLNC, GATM, GFUS, GNAI1, GNAS, GNRHR, GPAT3, GPX2, GUCY1B1, GZMB, HLA-DPA1, HLA-DQB1, HLA-DRA, HLA-F, HRAS, HSD17B8, HSPD1, IFNA16, IFNA6, IKBKG, IL18, INSR, ITGB4, ITGB5, ITPKB, KCNJ11, KDSR, KRAS, KYNU, LAMA5, LAPTM4A, LCP2, MAN2A1, MAPK1, MAPK12, MCM5, MYL10, NDUFA1, NFATC3, NFKB1, NFKBIB, NFKBIE, NRAS, OR52A1, OXCT2, PIK3C2G, PIK3R5, PNMT, POLR3C, PPP1CC, PRKACA, PRKAG3, PRKX, PSMC1, RAC1, RELA, RPS18, RPS6KA1, RPS6KB2, RRM2, SGCG, SH2B3, SI, SLC9A1, SOCS1, STK4, STUB1, STX1B, TAB2, TGFB1, TPO, TUBA4A, UCK2, UGT1A4, UGT1A6, UGT2A3, UGT2B17, WNT11, WNT5A, WNT6
Column: bt-30-1-98-supple2.xlsx-KEGG_pathways-FBP2

Genes (115): AADAT, ABCB10, ACOX1, AGPAT4, AKR1C2, AKT1, AKT3, ALDH1A1, ALDH2, ANGPTL4, AP2A1, APC, ARAF, ATP5MC1, ATP5MC2, AXIN1, C5AR1, CACNA1C, CALML3, CALML5, CAMK2D, CAPN1, CAPN2, CCL20, CCL23, CCND1, CD8A, CDKN1A, CREB5, CRKL, CSK, CTNNB1, CYP2A13, DAO, DAPK1, DCT, DDX3X, DLL1, DRD2, DRD5, DUSP2, EARS2, EGFR, EPOR, FBXW11, FLNA, GM2A, GNAI2, GNAS, GPX3, H2AB3, HLA-DRB5, HLA-E, HRAS, IFI30, IFNE, IFNG, IKBKG, ITGB3, ITGB6, ITPK1, JAM2, KIR2DL5A, KLRK1, KRAS, LAMB1, LDHAL6A, LIG1, LSM4, MAPK1, MAPK14, MAPK3, MGLL, MMUT, MT-ATP8, MYL5, NCK2, NECTIN3, NFAT5, NFKBIA, NFKBIB, NME3, OR4M2, PGM1, PIK3CG, PIP4K2A, PLA2G1B, PLA2G2F, POLE2, PPP1CA, PRF1, PRKAB2, PRKACA, PRKACB, PSMB7, RBM25, RELA, RELN, RPS4X, RUNX1, SETDB1, ST6GAL1, STX17, TJP1, TK1, TLR7, TNFRSF13B, TNNC1, TRHR, UBE2G2, UGT1A1, UGT2A1, UGT8, VEGFA, YWHAB
Column: bt-30-1-98-supple2.xlsx-KEGG_pathways-PFKM

Genes (114): AADAT, ABCB9, ABCD1, AKR1C1, AKT2, AQP2, ASAH2, ATP5MC1, ATP5PB, AXIN2, B4GALT3, BBC3, BTRC, C5, CACNA2D2, CALML5, CAMK2G, CAMK4, CCL22, CCNA2, CCND1, CD8B, CDIPT, CDKN2A, CDKN2B, CMAS, CNOT1, CSF2RB, CSNK2A2, CTLA4, CUL4A, CYP3A7, ECI2, EEA1, EP300, EPRS1, FAS, FCGR3A, FLNB, GAB2, GBE1, GNAQ, GNRH2, GPAT4, GUCY1B1, HLA-DPB1, IDH2, IFNA7, IKBKE, IL11, IL2, IL3RA, IL6, IRS1, IRS4, ITGB5, ITGB7, LAMP1, LCMT1, LFNG, LPL, LTA4H, MAPK1, MAPK12, MAPK3, MAPK7, MAPK8, MCCC2, MYL2, NFKB1, NMUR2, NRAS, OR51S1, OTC, PGS1, PIK3C2A, PIK3R5, PIP4K2C, PKM, PLA2G2D, PLCG1, POLD1, POLR3G, PPP1CB, PRKAA2, PRKACG, PRPF40A, PSMC2, PTEN, PXN, RAC1, RELA, RETSAT, SGCA, SLC27A2, SRGAP3, STK36, TAF4B, TCF7, TCIRG1, TGFB1, TGFB2, THBS1, TK2, TLR8, TNNI3, TPH2, TRHR, TUBA1C, UGT1A4, VAV2, WNT10B, WNT6, ZBP1
Column: bt-30-1-98-supple2.xlsx-KEGG_pathways-PFKL

Genes (111): ABCA13, ACMSD, ACOT12, ACTB, AKT2, ALDH9A1, ALG5, APAF1, ATP5F1E, ATP5PB, ATP5PD, ATP6V0E2, BCAT1, BDKRB1, CACNA1F, CACNA1S, CAPN1, CBLB, CCL19, CD247, CD40LG, CNOT10, CPT1A, CSF2, CSF2RA, CTSO, CUL4B, CXCL10, CXCL12, CYP1A1, DECR2, DKK4, DYNC2LI1, ECI1, EDNRB, EGF, EP300, EPAS1, FARS2, FASLG, FGF20, GADD45A, GNAS, GNRH1, GPX4, GRB2, GRK1, GUCY1A1, HLA-DQA1, HLA-DRB1, HLA-DRB4, IFNA8, IKBKG, IL3, ITGAV, ITGB6, ITPR1, JAG1, L1CAM, LPL, LYPLA1, MAPK3, MARCKSL1, MCM7, MYC, MYH9, MYL2, NFKB1, NFKBIA, OR4N2, PDE3B, PGM3, PIK3R1, PIK3R3, PKLR, PLA2G12A, PLCG2, POLD2, POLR3D, POLR3F, PPP2CB, PRKAB1, PRKACA, PRKACB, PRODH2, PSMB6, PTEN, PTGES, RAC1, RAPGEF3, RDH12, RPS4Y1, SETD2, SGCB, SSTR2, STK36, TGFB1, THOC3, TPO, TRAF2, UBE2G1, UGT1A1, UGT1A3, UGT1A9, UGT2B15, UPP1, VAPA, VAV2, VEGFC, WNT5B, YWHAB
Column: bt-30-1-98-supple2.xlsx-KEGG_pathways-LDHC

Genes (112): ABCA9, ACSL3, AGTR1, AKT3, ALDH3A2, AP2A1, APAF1, ARAF, AREG, ARHGDIA, ARPC5L, ATP5F1E, ATP6V1H, AUH, B4GALT2, BCL2, BDNF, BUB1, C4BPB, CALML3, CARD9, CASP8, CCL16, CCR10, CDH1, CDKN2A, CFL2, CLDN18, COX4I1, COX5A, CSF1R, CYP1B1, CYP3A7, EGFR, ERCC8, EXOSC7, FABP1, FOXO3, FZD10, G6PC2, GGA2, GLI1, GNPDA1, GPX1, GPX5, GSTM5, GUCA1B, GZMB, HLA-DPA1, HLA-DQA2, HLA-DRA, HLA-DRB3, HLA-DRB4, HRAS, IDH1, IFNA10, IL23R, INSR, INSRR, ITGB1, ITGB4, ITGB7, ITPR2, KRAS, LAMC2, LRAT, MAML3, MAPK1, MAPK8, MYC, MYL10, MYL5, MYLK, NCK2, NFAT5, NFKBIB, OAT, PCK2, PHKB, PIK3R2, PIK3R3, PIP4K2C, PLA2G1B, PLD1, POLE, PPP2CA, PRKAA1, PRKAA2, PRKACB, PRKACG, PRKG1, PRUNE1, PSMB8, PTK2B, RELA, RIPK3, ROCK2, RPS5, RPS6KA1, SCP2, SETDB2, SNU13, SOS1, SSTR3, TAS2R38, TCF7L1, TGFB2, TH, TNFRSF10B, UBE2I, UGT1A3, UGT2A1
Column: bt-30-1-98-supple2.xlsx-KEGG_pathways-GAPDH

Genes (107): ABCB5, ACSL4, ADCY4, ADPRM, ARHGAP5, ARHGDIB, ARPC5L, ATP1A1, ATP6V1E2, BCAT2, C4BPA, CAD, CAMK2A, CCNH, CD4, CD40, CDC23, CDK4, CFL1, CHEK1, CKM, COX5A, CPT1A, CPT1C, CSF2, CSF3, CSNK2B, CTSV, CYP3A43, DAG1, DDB2, DGKQ, DHH, EGFR, ENDOD1, FAH, FCGR2B, FOXO3, GANC, GMPPA, GNAS, GNB1, GPX1, HACL1, HDAC1, HLA-DQB1, HLA-DRB1, HLA-DRB4, IFNA13, IFNB1, ITGAV, KRAS, LAMC2, LSM3, MADCAM1, MAP3K14, MAPK1, MAPK8, MGAT5B, MINPP1, MYC, MYH10, MYH11, MYL5, NDUFA2, NFATC2, NFKBIA, NRAS, OPLAH, OR52R1, PDGFA, PHKA2, PIK3R5, PKM, PLA2G2D, PLOD3, PNPLA3, PPP2R1A, PRKAA1, PRKACG, PRKG2, PRPF40B, PSMA6, RAB5A, RDH11, RPL22L1, RUNX1T1, SMO, SMURF1, SOCS1, SOS1, SSTR1, STAT5B, STS, TAB2, TCF7, TGFB1, TGFB2, TGFBR2, TICAM1, TUBB1, UBA7, UGT1A10, UGT1A3, VCL, VEGFB, WNT5B
Column: bt-30-1-98-supple2.xlsx-KEGG_pathways-ENO3

Genes (108): ABCG5, ACTG1, ACY1, ALG9, AP3M1, APAF1, APC, ARHGEF4, BCAR1, BCKDHA, BCL2, C4B, CACNA2D2, CALM3, CAMK2A, CAMK2B, CBL, CCL21, CD55, CDIPT, CDS2, CES1, CHUK, CIITA, CMPK2, CSF1R, CTNNA2, CYP4A22, DIS3, DYNC1LI1, ECSIT, FBXO5, FZD5, G6PC1, GCLM, GNAI1, GNAI3, GNAS, GPI, GRB2, GSTK1, GSTM5, GTF2H4, GTSE1, GUCA1A, H4C14, HCLS1, HDAC2, HLA-DPB1, HLA-DRA, HLA-DRB5, HRAS, HSD17B10, ID3, IL33, IL4, IPPK, IRF3, ITGAV, ITGB1, LSM2, MAPK1, MAPK14, MAPK3, MAPKAPK3, NDUFA3, NFATC1, NFKBIE, NRAS, NSD1, PAK5, PCK1, PCK2, PDE3A, PDE4B, PDGFC, PHKA1, PIAS1, PIK3CG, PIP5K1C, PLD1, PLD2, PLPP1, PRKACA, PRLR, PSMA7, PTPRZ1, RELA, RPL26L1, SH3GLB1, SOCS3, SOS1, SOX17, STRADA, SYMPK, TAS2R20, TCIRG1, TGFB1, TGFBR1, TNNC1, TP53, UBA1, UBE2H, UGT1A5, UGT1A8, UGT2A1, VEGFA, WEE2
Column: bt-30-1-98-supple2.xlsx-KEGG_pathways-ENO2

Genes (109): ABCG8, APH1A, ARAF, ATP6V0D2, ATP6V1D, BCL2L1, C4A, CACNA1S, CACNA2D4, CAMK2D, CCL23, CCND1, CD3D, CDC42, CDKN2A, CNTN1, CSNK2A1, CTNNB1, CTSC, CYP2A6, DGKQ, E2F3, ENO3, EZR, FABP4, FGF9, FH, GGT6, GLI1, GMPPB, GNA15, GNAI3, GPX2, GTF2H3, H2BC3, HLA-DQA1, HLA-DRB3, HLA-DRB5, IFIH1, IFNA14, IKBKG, IL5, INPP4B, IRS4, ITGB1, ITGB5, ITPR1, KRAS, LAMA2, LAMB2, LCK, MAPK1, MAPK12, MAPK3, MCCC1, MCM2, MET, MOGS, MYL10, NCSTN, NDUFA1, OR51F2, PDGFB, PEX1, PIK3CA, PIK3R3, PIK3R5, PIPOX, PLA2G12A, PLA2G1B, PLCB2, PLPP2, POLR1E, PRKACB, PRKG2, PRKX, PRL, PSMB1, PYCARD, RAB5C, RELA, RPS6, SAT2, SGO1, SHC3, SIAH1, SLC25A6, SMAD5, SOCS3, SRD5A2, SRSF8, STAT5A, TAS2R50, TCF7L2, TGFB3, TGFBR2, TNF, TNFRSF13C, TP53, TPM4, UBE2J2, UGP2, UGT1A10, UGT1A7, UGT1A9, UNC5A, UQCRHL, VPS4A, WNT16
Column: bt-30-1-98-supple2.xlsx-KEGG_pathways-PGAM4

Genes (100): ACTB, ACTC1, AGPAT1, ALDH9A1, ANPEP, ARFGAP3, ARHGEF2, ARNT, ATP4B, BDKRB2, C5AR1, CAMK2B, CCNA1, CCND1, CD3E, CDKN1B, CDS2, CLDN16, COX7B2, CPT1C, CSF1, CSF2RB, CSNK2A2, CTNND1, CYP2A7, DGKB, DNAI1, DTX4, DUSP7, E2F2, ENO2, EP300, FGF8, FOXO1, FOXO3, FUT8, GBA1, GNA11, GNAI2, GNAO1, GPX3, GSTA1, H2AX, HLA-DQA2, HRAS, IFNA16, IFNA5, IGSF5, IKBKG, IL10, IL13RA1, IL18, IL22RA2, ITGB6, KCNMB2, KRAS, LAMB2, LAMB4, MAP3K14, MAPK1, MAPK14, MYL10, NAT2, NLGN2, NT5C1A, NUDT12, OR13H1, PAK6, PDE3B, PGM1, PIK3CA, PIK3CB, PIK3R1, PIK3R5, PKP2, PLD2, POLR3GL, PRKCB, PRPH2, PSMA8, PTTG1, RAC1, RBX1, RPLP2, SEC61A2, SF3A2, SKP1, SOS2, SRD5A1, STK11, SUFU, TAS2R45, TCF7L1, TIAM1, UGT1A8, UQCRHL, UQCRQ, VEGFA, VEGFC, VEGFD
Column: bt-30-1-98-supple2.xlsx-KEGG_pathways-ADH7

Genes (95): ABCD4, ACTG1, ADCY8, AGPAT2, ALDH3A2, AP3D1, APAF1, ARAF, ARPC1A, ASH1L, ATP1A3, ATP5F1D, ATP6V0E1, ATP6V1A, ATP6V1D, BIRC2, BMP4, CALML3, CAMK2G, CCL22, CD82, CDC27, CDKN1A, CFH, CLDN23, CNOT6, CSF1, CSH1, CTNNA1, CYP3A43, CYP4A22, DDIT4, DGKB, DGKG, DNM2, FABP2, FARP2, FGF7, FST, GGT7, GPX4, H2AZ1, HBEGF, HLA-DQB1, HLA-DRB3, HLA-F, IFNA4, IKBKG, IL1B, IL6, ITGB7, ITPR1, ITPR2, KIR2DL5A, MAPK12, MAPK8, MFNG, MGAT1, NFATC4, OR9K2, PAK1, PDE4A, PDGFRA, PIK3CA, PIK3CB, PIK3CD, PIK3R2, PIK3R3, PIK3R5, POLR3A, PPARA, PPP3CB, PRKACA, PRKX, PTPN11, RAF1, RELA, RND1, RPL22, SLC25A5, SMNDC1, SOS1, SPP1, TAS2R8, TGFBR1, TNFRSF10A, TPR, TRAF6, TUBA3D, UGT1A6, UGT1A7, UGT2B10, UTS2R, VDAC1, VEGFB
Column: bt-30-1-98-supple2.xlsx-KEGG_pathways-ADH6

Genes (95): ABCD3, ADAR, APAF1, ATP4A, ATP5F1A, ATP6V1C2, BCAS2, BCL2, BCL2L1, BDKRB1, CACNA2D4, CALM3, CALML5, CAMK2A, CAMK2D, CCND1, CD164, CD3G, CDC25B, CDC27, CDH2, CEL, CFB, CKMT1B, COL11A1, CSNK1A1, CSNK2B, CYP4F3, CYP7B1, DCT, DCTD, DGKA, DGKG, DHRS4, DUSP5, EGF, EZR, FAS, FBXW11, FGF6, GNAI1, GNG13, GSTA1, GSTA2, GSTO2, H2BC5, HLA-DRB1, HLA-E, HRAS, HSPA6, HSPA8, IFNA2, IKBKG, IL3RA, IRS2, ITGAV, ITPR2, KLRC3, KRAS, LAMB3, MAPK1, MAPK14, MYC, NCK2, NRXN3, NUDT2, PCK1, PIK3CA, PIK3CB, PIK3CD, PITX2, PLA2G1B, PLCB1, PLCG1, PRKACB, PRKACG, PRKCA, PRLR, PTEN, PYDC1, RBPJL, RELA, RPL23A, SUFU, TAS2R46, TGFB2, TGFBR2, TLR4, TNNC1, TP53, TRAF2, UGT2B7, VDAC2, VEGFC, YES1
Column: bt-30-1-98-supple2.xlsx-KEGG_pathways-LDHB

Genes (96): ADAM10, ADCY9, ALCAM, ALDH3A1, APC, ARF6, ATP1A2, ATP5F1A, ATP6V1H, AXIN1, BDKRB2, BMP2, C2, CALM3, CAMK2B, CAMK2G, CBLC, CCNA1, CD40LG, CDC25C, CDK2, CDK6, CDKN1B, CHRM1, CPB2, CSF3R, CTNNA3, CXCL12, CYP1A1, DGKI, DUSP6, FADD, FASLG, FGF23, FGF5, G6PC2, GAPDH, GGT5, GJD2, GMPR2, GNA12, GPAT2, HLA-DRA, HLA-DRB4, HRAS, IFITM1, IFNGR2, IL3, ITGB1, LAMC1, LAMC3, LSM2, MAGI3, MAPK1, MAPK12, MET, MYBPC3, NCBP2, NFATC3, PEX11B, PIK3CB, PIK3R3, PLA2G4E, PLCG2, PLPP3, POLR2B, PPP2R1B, PPP3CA, PRKAB2, PRKX, PRL, PTK2B, PYCR3, RAF1, RIGI, RPL18, SCP2, SLC25A4, SORT1, STAT5B, TAS2R7, TCF7L1, TCF7L2, TGFB1, TGFBR1, TGFBR2, TNFRSF10D, TRAF6, TUBB6, UBE2L3, UGT1A6, UGT1A9, UGT2B4, VDAC1, VEGFB, VPS36
Column: bt-30-1-98-supple2.xlsx-KEGG_pathways-ALDH1A3

Genes (95): AKR1D1, ARAF, ARPC5L, ATF6, ATP5PF, ATP6V1E1, BMP2, CALML3, CAMK2D, CCND1, CD4, CD46, CD59, CDC25A, CDK4, CHEK1, COL11A2, COL1A1, CSF2, CSNK1D, CSNK1E, CYP1A2, DCP2, DGKA, DUSP3, EP300, FGF18, G6PD, GAA, GAMT, GLI2, GNA13, GNAI2, GNAI3, H3-3B, HGSNAT, HSP90AA1, IFNA1, IL4, ITGA10, LAMA3, LAMC1, LCP2, LIPF, LTC4S, MAOB, MAP3K2, MAVS, MSH2, NCK1, NFATC3, NFATC4, NFKB1, NGF, NHLRC1, NPBWR2, PARD6B, PDE6C, PEX19, PIAS4, PIK3CD, PIK3CG, PLCB2, PLCE1, PLCG1, PLCZ1, POLR2A, PPARA, PPP1R12B, PRKAB1, PRKACG, PRKCB, PRPF8, PRPH, PTPRM, RBX1, RELA, RPL18A, SELE, SLIT1, TAS2R13, TCF7L1, TGFB3, TGFBR2, TJP1, TNFRSF14, TPM3, TPM4, TRAF6, UCK1, UGT1A5, UQCRB, VDAC2, VDAC3, WAS
Column: bt-30-1-98-supple2.xlsx-KEGG_pathways-ALDH3B1

Genes (93): ABCA2, ACTC1, ADCY6, ADCY8, ADH7, AMHR2, APC, AQP7, ARAF, ATP5ME, ATP6V1B2, AXIN2, BMP7, BTRC, C1S, CALML5, CAMK2G, CBLC, CCL4L2, CCND1, CD8A, CD9, CDC20, CDC42, CDC6, CHRM2, CLDN16, COX6A2, COX7A2L, CRK, CYCS, DCK, DDX3Y, DERL1, DGKI, ECH1, EGFR, FCGR2C, FZR1, GGT6, GLI2, GNA11, GPI, GRK1, GSTA2, GSTK1, HLA-DPA1, HSD17B12, HSPD1, IFNE, IL5, IRAK4, IRS2, ITGA10, KIR2DL1, KLRD1, LAMA2, LAMA4, MAPKAPK2, MET, NECTIN4, NPBWR1, ODC1, PDE6D, PDGFD, PI4KB, PIK3CG, PIK3R1, PIK3R5, PLCG1, PLCG2, PPARD, PRKAA2, PRODH, PROS1, PYCARD, RAB31, RELA, RPL19, SESN1, SGCD, SLIT3, TAS2R19, TGFB2, TGFB3, TGFBR2, THBS3, TNFRSF10B, TP53, TUBB, UBE2N, UGT2B17, VDAC3
Column: bt-30-1-98-supple2.xlsx-KEGG_pathways-ALDH3B2

Genes (93): ACTG1, ADCY1, ADCY3, ADCY7, ADCY9, ADH6, AKR1C2, ALDH4A1, ALYREF, ATP6V1B1, C3, CBLC, CCL24, CD40, CD8A, CD8B, CDC20, CDK4, CLCF1, CLDN23, CSK, CXCL8, CYCS, DNASE2B, E2F3, EXOSC9, FGF3, GGT7, GLI3, HLA-DRB1, HLA-DRB5, HRAS, IDE, IDH2, IFNE, KRAS, LAMA5, LTBP1, MAOA, MET, NFATC2, NFATC3, NFKBIB, NRG4, OR51B5, PAK5, PDE4D, PHOSPHO1, PIK3CA, PIK3CG, PIK3R1, PIK3R2, PIK3R3, PIP5K1C, PLA2G4E, PLCB2, PLCG2, PLIN1, POLR2D, PRKAA1, PRKCG, PRKX, PRLHR, PTCH1, PTK2B, RAB11A, RALGDS, RELA, RPL21, SDHA, SERPINF2, SGCD, SGCG, SH2B2, SHC1, SLC9A6, STAT5B, TAB2, TAS2R10, TBK1, TGFB1, TGFB3, TGFBR1, THBS2, TNFRSF10C, TRAF6, TUBB2B, UBE4B, UGT2B10, UGT2B15, UGT2B17, UQCRQ, YWHAZ
Column: bt-30-1-98-supple2.xlsx-KEGG_pathways-ALDH9A1

Paper: PMC8724844 (part 4 of 138)
